Paper: PMC11738787 (part 1 of 3)
Gene lists read by software from the paper's tables and supplementary files (Rummagene). Names were converted to human gene symbols, whatever the organism studied; row order is not kept.

Column: mmc3.xlsx-Sheet1-Supplemental_Table_4_Marker_genes_selected_to_identify_each_clusters
Genes (99): ALAS2, AQP3, BANK1, CAVIN2, CCL5, CCR7, CD14, CD1C, CD2, CD24, CD3D, CD3E, CD3G, CD74, CD79A, CD79B, CD8A, CD8B, CDKN1C, CLEC10A, CLEC4C, CMTM2, CSF3R, CST7, CXCL8, CXCR2, CYBB, DEFA3, DEFA4, DUSP6, FCER1A, FCGR3A, FCGR3B, FCN1, FGFBP2, FOS, G0S2, GATA2, GNG11, GNLY, GPR183, GZMA, GZMB, GZMH, GZMK, H4C3, HBA1, HBA2, HBB, HBD, HBM, IFIT2, IFIT3, IGLL5, IL32, IL7R, ITM2C, JCHAIN, KLRB1, KLRD1, KLRF1, LCN2, LDHB, LEF1, LILRA4, LTB, LTF, LYAR, LYPD2, LYZ, MAF, MKI67, MS4A1, MS4A7, MZB1, NAMPT, NKG7, NRGN, PF4, PGLYRP1, PPBP, PRF1, RETN, RHOC, RUNX1, S100A10, S100A12, S100A8, S100A9, SERPINF1, SPON2, STMN1, TCF4, TCF7, TUBA1B, TUBB, TUBB1, TYMS, VCAN

Column: mmc3.xlsx-Sheet1-Unnamed_1
Genes (100): ALAS2, AQP3, BANK1, CAVIN2, CCL5, CCR7, CD14, CD1C, CD2, CD24, CD3D, CD3E, CD3G, CD74, CD79A, CD79B, CD8A, CD8B, CDKN1C, CLEC10A, CLEC4C, CMTM2, CSF3R, CST7, CXCL8, CXCR2, CYBB, DEFA3, DEFA4, DUSP6, FCER1A, FCGR3A, FCGR3B, FCN1, FGFBP2, FOS, G0S2, GATA2, GNG11, GNLY, GPR183, GZMA, GZMB, GZMH, GZMK, H4C3, HBA1, HBA2, HBB, HBD, HBM, IFIT2, IFIT3, IGLL5, IL32, IL7R, ITM2C, JCHAIN, KLRB1, KLRD1, KLRF1, LCN2, LDHB, LEF1, LILRA4, LTB, LTF, LYAR, LYPD2, LYZ, MAF, MKI67, MS4A1, MS4A7, MZB1, NAMPT, NCOR2, NKG7, NRGN, PF4, PGLYRP1, PPBP, PRF1, RETN, RHOC, RUNX1, S100A10, S100A12, S100A8, S100A9, SERPINF1, SPON2, STMN1, TCF4, TCF7, TUBA1B, TUBB, TUBB1, TYMS, VCAN

Column: mmc6.xlsx-classical_monocytes-Supplemental_Table_7_Differentially_expressed_genes_of_classical_monocytes_between_GHP_and_HP
Genes (274): ACSL1, ADAMTS2, ADISSP, AIF1, AKAP9, ALOX5AP, ANKRD11, ANKRD28, ANKRD44, ANXA1, ARL4A, ARLN, ATP2B1, ATP5F1E, ATP5ME, ATP5MF, ATP5MG, ATP5MJ, ATP5MK, ATP5PD, BASP1, BCL11B, BTG2, C1orf162, C1orf56, C5AR1, CALM2, CAPZA1, CCL3, CCL3L3, CCL5, CCR1, CD163, CD302, CD36, CD3D, CD3E, CD3G, CD44, CD52, CD74, CD81, CD84, CDA, CDC42EP3, CDC42SE1, CEBPB, CEBPD, CITED2, CLEC4E, COX6B1, COX6C, COX7B, COX7C, COX8A, COXFA4, CPM, CRIP1, CRISPLD2, CSGALNACT2, CSTA, CX3CR1, CXCL8, CXCR2, CXCR4, CYBB, CYTH4, DDIT4, DDX17, DOCK8, DUSP1, DUSP6, EREG, ETS2, EVL, FCGR3B, FKBP5, FLNA, FLT3, FMN1, FMNL1, FOLR3, FOS, FOSB, FUS, G0S2, GABARAP, GCA, GGA1, GLUL, GNLY, GPR183, GZMA, H1-4, HBA2, HBB, HCLS1, HLA-A, HLA-C, HLA-DQB1, HLA-DRA, HLA-DRB1, HLA-DRB5, HLA-E, HMGB2, HNRNPH1, IER2, IER3, IFI30, IFI44L, IFITM2, IFNGR1, IFRD1, IGF2R, IL1R2, IL32, IL7R, IRAK3, IRF1, IRF9, IRS2, ISG15, ITGA4, ITGAL, JAML, JDP2, JUN, JUNB, KLF10, KLF6, KLF9, KMT2E, LDHA, LGALS1, LGALS2, LIPA, LMO2, LRRC75A, LRRK2, LTB, LY6E, LY96, LYST, MAF, MAP1LC3B, MAP2K1, MARCKS, MFSD1, MGST1, MICOS10, MNDA, MTARC1, MX1, MXD1, MYL12A, MYO1F, NAMPT, NDUFA1, NDUFA13, NDUFA3, NDUFB1, NDUFB3, NDUFB4, NDUFS5, NFKBIA, NFKBIZ, NKG7, NKTR, NOP10, NQO2, NRG1, NUDT3, PCSK7, PDK4, PELI1, PER1, PET100, PHC2, PLBD1, PLD3, PLEKHO1, PNN, POLR2J3, POLR2L, POU2F2, PPA1, PPBP, PPP1R15A, PRKCB, PROK2, PSME2, PTEN, RASGEF1B, RBP7, RETN, RGS18, RHOB, RIPOR2, RNASE1, RNASE2, RNASE6, RNF144B, RNF149, RNF213, ROMO1, RPL22L1, RPL26, RPL36A, RPL39, RPS10, RPS2, RPS4Y1, S100A10, S100A11, S100A12, S100A4, S100A6, S100A8, S100A9, S100P, SAMSN1, SAP30, SAT1, SDCBP, SEC61G, SERPINA1, SF1, SH3BGRL, SIRPB1, SKP1, SLA, SLC40A1, SMAP2, SNX3, SPN, SRRM2, STK17B, STMP1, SULF2, SYNE2, TCF7, TCN2, THBS1, TM9SF2, TMA7, TMEM167A, TMIGD3, TNFAIP2, TNFAIP3, TRAF3IP3, TRIM56, TSC22D3, TUBA1A, TXN, TXNIP, TYMP, UBE2J1, UBE2R2, UBL5, UQCR10, UQCR11, UQCRB, VAPA, VNN1, VSIG4, WARS1, XAF1, YPEL5, YWHAE, ZBTB7A, ZDHHC20, ZFAND5, ZFP36, ZFP36L2

Column: mmc6.xlsx-classical_monocytes-Unnamed_1
Genes (282): ACSL1, ADAMTS2, ADISSP, AIF1, AKAP9, ALOX5AP, ANKRD11, ANKRD28, ANKRD44, ANXA1, ARL4A, ARLN, ATP2B1, ATP5F1E, ATP5ME, ATP5MF, ATP5MG, ATP5MJ, ATP5MK, ATP5PD, BASP1, BCL11B, BTG2, C1orf162, C1orf56, C5AR1, CALM2, CAPZA1, CCL3, CCL3L1, CCL5, CCR1, CD163, CD302, CD36, CD3D, CD3E, CD3G, CD44, CD52, CD74, CD81, CD84, CDA, CDC42EP3, CDC42SE1, CEBPB, CEBPD, CITED2, CLEC4E, COX6B1, COX6C, COX7B, COX7C, COX8A, COXFA4, CPM, CRIP1, CRISPLD2, CSGALNACT2, CSTA, CX3CR1, CXCL8, CXCR2, CXCR4, CYBB, CYTH4, DDIT4, DDX17, DOCK8, DUSP1, DUSP6, EREG, ETS2, EVL, FCGR3B, FKBP5, FLNA, FLT3, FMN1, FMNL1, FOLR3, FOS, FOSB, FUS, G0S2, GABARAP, GCA, GGA1, GLUL, GNLY, GPR183, GZMA, H1-4, HBA2, HBB, HCLS1, HLA-A, HLA-C, HLA-DQB1, HLA-DRA, HLA-DRB1, HLA-DRB5, HLA-E, HMGB2, HNRNPH1, IER2, IER3, IFI30, IFI44L, IFITM2, IFNGR1, IFRD1, IGF2R, IL1R2, IL32, IL7R, IRAK3, IRF1, IRF9, IRS2, ISG15, ITGA4, ITGAL, JAML, JDP2, JUN, JUNB, KLF10, KLF6, KLF9, KMT2E, LDHA, LGALS1, LGALS2, LIPA, LMO2, LRRC75A, LRRK2, LTB, LY6E, LY96, LYST, MAF, MAP1LC3B, MAP2K1, MARCKS, MFSD1, MGST1, MICOS10, MNDA, MT-ATP6, MT-CO1, MT-CO2, MT-CO3, MT-CYB, MT-ND1, MT-ND2, MT-ND4, MT-ND4L, MTARC1, MX1, MXD1, MYL12A, MYO1F, NAMPT, NCOR2, NDUFA1, NDUFA13, NDUFA3, NDUFB1, NDUFB3, NDUFB4, NDUFS5, NFKBIA, NFKBIZ, NKG7, NKTR, NOP10, NQO2, NRG1, NUDT3, PCSK7, PDK4, PELI1, PET100, PHC2, PLBD1, PLD3, PLEKHO1, PNN, POLR2L, POU2F2, PPA1, PPBP, PPP1R15A, PRKCB, PROK2, PSME2, PTEN, RASGEF1B, RBP7, RETN, RGS18, RHOB, RIPOR2, RNASE1, RNASE2, RNASE6, RNF144B, RNF149, ROMO1, RPL22L1, RPL26, RPL36A, RPL39, RPS10, RPS2, RPS4Y1, S100A10, S100A11, S100A12, S100A4, S100A6, S100A8, S100A9, S100P, SAMSN1, SAP30, SAT1, SDCBP, SEC61G, SERPINA1, SF1, SH3BGRL, SIRPB1, SKP1, SLA, SLC40A1, SMAP2, SNX3, SOD2, SPN, SRRM2, STK17B, STMP1, SULF2, SYNE2, TCF7, TCN2, THBS1, TM9SF2, TMA7, TMEM167A, TMIGD3, TNFAIP2, TNFAIP3, TRAF3IP3, TRIM56, TSC22D3, TUBA1A, TXN, TXNIP, TYMP, UBE2J1, UBE2R2, UBL5, UQCR10, UQCR11, UQCRB, VAPA, VNN1, VSIG4, WARS1, XAF1, YPEL5, YWHAE, ZBTB7A, ZDHHC20, ZFAND5, ZFP36, ZFP36L2

Column: mmc6.xlsx-non-classical_monocytes-Supplemental_Table_7_Differentially_expressed_genes_of_non-classical_monocytes_between_GHP_and_HP
Genes (144): ADISSP, ADK, ANKRD11, ANXA1, ARPC4, ATP2B1, ATP5F1E, ATP5ME, ATP5MK, BOD1L1, C1D, C1QB, CAST, CD55, CD63, CD81, CD86, CEBPD, CHST2, CHURC1, CITED2, CLEC12A, CLEC4F, COMMD6, COTL1, COX17, COX6C, CXCL8, CXCR4, DDIT4, DUSP1, ERAP2, ETS2, EVL, FCER1G, FCGR3B, FCN1, FGL2, FKBP5, FOS, FOSB, G0S2, GBP1, GNG5, GRN, HBA2, HBB, HES4, HLA-A, HLA-DQA1, HLA-DQA2, HLA-DQB1, HLA-DRB1, HLA-F, HNRNPH1, HSP90AA1, HSPA1A, HSPA1B, HSPE1, IER2, IFI6, IFIT2, IFIT3, IFITM1, IRS2, ISG15, ITGA4, JUN, JUNB, KLF6, L1TD1, LGALS2, LPAR6, LSP1, LYPD2, MACF1, MCL1, MEF2C, MICOS10, MRPL33, MS4A6A, MYL12A, MYO1F, NAMPT, NDUFA1, NDUFA3, NDUFB3, NFKBIA, NINJ1, NKTR, NOP10, PER1, PLAC8, PLP2, PNN, POLR2J3, POU2F2, PPBP, PTGS2, RBM3, REL, RETN, RGS2, RHOB, RNF144B, RNF149, RPL22L1, RPL36A, RPL37, RPL37A, RPL38, RPL39, RPL41, RPL7, RPS10, RPS21, RPS25, RPS26, RPS27, RPS29, RPS4Y1, S100A9, SAT1, SEC61G, SERPINB9, SIRPB1, STK17B, SULF2, TIMP1, TKT, TMA7, TMEM176A, TPPP3, TSC22D3, TSPO, UBL5, UPK3A, UQCR11, VMO1, WARS1, ZBTB7A, ZEB2, ZFP36, ZFP36L2

Column: mmc6.xlsx-non-classical_monocytes-Unnamed_1
Genes (152): ADISSP, ADK, ANKRD11, ANXA1, ARPC4, ATP2B1, ATP5F1E, ATP5ME, ATP5MK, BOD1L1, C1D, C1QB, CAST, CD55, CD63, CD81, CD86, CEBPD, CHST2, CHURC1, CITED2, CLEC12A, CLEC4F, COMMD6, COTL1, COX17, COX6C, CXCL8, CXCR4, DDIT4, DUSP1, ERAP2, ETS2, EVL, FCER1G, FCGR2C, FCGR3B, FCN1, FGL2, FKBP5, FOS, FOSB, G0S2, GBP1, GNG5, GRN, HBA2, HBB, HES4, HLA-A, HLA-DQA1, HLA-DQA2, HLA-DQB1, HLA-DRB1, HLA-F, HNRNPH1, HSP90AA1, HSPA1A, HSPA1B, HSPE1, IER2, IFI6, IFIT2, IFIT3, IFITM1, IRS2, ISG15, ITGA4, JUN, JUNB, KLF6, L1TD1, LGALS2, LPAR6, LSP1, LYPD2, MACF1, MCL1, MEF2C, MICOS10, MRPL33, MS4A6A, MT-ATP6, MT-CO1, MT-CO3, MT-CYB, MT-ND1, MT-ND2, MT-ND4, MT-ND5, MYL12A, MYO1F, NAMPT, NDUFA1, NDUFA3, NDUFB3, NFKBIA, NINJ1, NKTR, NOP10, PLAC8, PLP2, PNN, POU2F2, PPBP, PTGS2, RBM3, REL, RETN, RGS2, RHOB, RNF144B, RNF149, RPL22L1, RPL36A, RPL37, RPL37A, RPL38, RPL39, RPL41, RPL7, RPS10, RPS21, RPS25, RPS26, RPS27, RPS29, RPS4Y1, S100A9, SAT1, SEC61G, SERPINB9, SIRPB1, SOD2, STK17B, SULF2, TIMP1, TKT, TMA7, TMEM176A, TPPP3, TSC22D3, TSPO, UBL5, UPK3A, UQCR11, VMO1, WARS1, ZBTB7A, ZEB2, ZFP36, ZFP36L2

Column: mmc6.xlsx-NK_cells-Supplemental_Table_7_Differentially_expressed_genes_of_NK_cells_between_GHP_and_HP
Genes (130): AAK1, ACTB, AK5, ANKRD11, AOAH, AP2B1, ARPC3, ARPC4, ARRDC3, ASCL2, BOD1L1, BTG1, C1orf56, CALR, CAST, CCL4, CCL4L2, CD247, CD3D, CD3E, CD3G, CD53, CD55, CD69, CD8A, CD99, CDC42SE1, CDK13, CEBPB, CEBPD, CEP78, CLEC2D, CTSW, CXCR4, CYTIP, DBI, DDIT4, DDX17, DDX3Y, DUSP1, DUSP2, ERAP2, FCGR3A, FKBP5, FOS, FTH1, FTL, GIMAP4, GPR65, GSAP, HBA2, HBB, HCST, HLA-DPB1, HLA-DQB1, HLA-DRA, HLA-DRB1, HLA-DRB5, HLA-F, HNRNPH1, HPGD, IDI1, IFITM1, IFITM2, IL32, IRF1, ISG20, JUN, JUNB, JUND, KLRF1, KLRG1, LCP1, LRRFIP1, MBP, MPLKIP, MT2A, MYL12A, MYO1F, MYOM2, NFKBIA, NIPBL, NMT1, PATL2, PCSK7, PIK3IP1, PLEK, POLR2J3, PPDPF, PPIA, PPP1CB, PRDM1, PRMT2, PRSS57, PTGDS, PTGER4, PTMS, RNF213, RORA, RPL36A, RPS10, RPS4Y1, S100A4, S100A8, SAMD3, SDF2L1, SELL, SEPTIN6, SIRAL2, SLA, SMAP2, SOCS1, SPON2, SRGN, SRRM2, SYNE1, SYNE2, SYTL2, THEMIS2, TSC22D3, TSPO, TTC38, TXNIP, UCP2, UTRN, VIM, XAF1, ZBTB7A, ZFP36, ZFP36L2

Column: mmc6.xlsx-NK_cells-Unnamed_1
Genes (132): AAK1, ACTB, AK5, ANKRD11, AOAH, AP2B1, ARPC3, ARPC4, ARRDC3, ASCL2, BOD1L1, BTG1, C1orf56, CALR, CAST, CCL4, CCL4L2, CD247, CD3D, CD3E, CD3G, CD53, CD55, CD69, CD8A, CD99, CDC42SE1, CDK13, CEBPB, CEBPD, CEP78, CLEC2D, CTSW, CXCR4, CYTIP, DBI, DDIT4, DDX17, DDX3Y, DUSP1, DUSP2, ERAP2, FCGR3A, FKBP5, FOS, FTH1, FTL, GIMAP4, GPR65, GSAP, HBA2, HBB, HCST, HLA-DPB1, HLA-DQB1, HLA-DRA, HLA-DRB1, HLA-DRB5, HLA-F, HNRNPH1, HPGD, IDI1, IFITM1, IFITM2, IL32, IRF1, ISG20, JUN, JUNB, JUND, KLRF1, KLRG1, LCP1, LRRFIP1, MBP, MPLKIP, MT-CO3, MT-ND1, MT-ND2, MT-ND4, MT2A, MYL12A, MYO1F, MYOM2, NFKBIA, NIPBL, NMT1, PATL2, PCSK7, PIK3IP1, PLEK, PPDPF, PPIA, PPP1CB, PRDM1, PRMT2, PRSS57, PTGDS, PTGER4, PTMS, RORA, RPL36A, RPS10, RPS4Y1, S100A4, S100A8, SAMD3, SDF2L1, SELL, SEPTIN6, SIRAL2, SLA, SMAP2, SOCS1, SPON2, SRGN, SRRM2, SYNE1, SYNE2, SYTL2, THEMIS2, TSC22D3, TSPO, TTC38, TXNIP, UCP2, UTRN, VIM, XAF1, ZBTB7A, ZFP36, ZFP36L2

Column: mmc6.xlsx-mature_neutrophils-Supplemental_Table_7_Differentially_expressed_genes_of_mature_neutrophils_between_GHP_and_HP
Genes (425): ABI1, ACSL1, ACSL4, ACTN1, ACTR2, ALOX5AP, ALPL, ANP32A, ANXA1, ANXA3, AP2S1, AQP9, ARF5, ARID4A, ARLN, ARPC2, ARRDC3, ASAH1, ATP2B1, ATP5F1E, ATP5MC2, ATP5MJ, ATP6AP2, BASP1, BCL2A1, BCL6, BID, BTF3, BTG2, C11orf58, C19orf53, C1orf162, C1orf56, CAB39, CALM3, CAPZA1, CARD16, CARD8, CCL5, CCNG2, CCNL1, CCR1, CD3D, CD3E, CD3G, CD52, CD53, CD55, CD93, CDA, CDC42, CDC42SE1, CEBPB, CEBPD, CELF2, CFD, CHIC2, CHURC1, CIRSR, CKAP4, CKLF, CLEC4E, CLIC1, COQ7, CORO1A, COX4I1, COX7C, COXFA4, CPEB4, CR1, CREB5, CREBBP, CSF2RB, CSGALNACT2, CST7, CTBS, CXCL1, CXCR4, CYLD, CYSLTR1, CYSTM1, DCP2, DDX24, DDX3X, DDX5, DOK3, DUSP1, DUSP6, DYNC1LI1, EEF1A1, EEF1B2, EEF1D, EIF2AK2, EIF3K, EIF4G2, ELF1, ELOVL5, EMB, ERGIC1, ETS2, EVI2A, EVI2B, FAM8A1, FBXL5, FCGR3A, FCGR3B, FCGRT, FKBP5, FLI1, FLOT2, FOLR3, FOSB, FOSL2, FOXP1, FPR2, FRAT2, FTL, FXYD5, G0S2, GABARAP, GAPDH, GBP2, GCA, GCC2, GIMAP7, GNAS, GNLY, GOLGA7, GPCPD1, GPX1, GPX4, H2AC6, HACD4, HBB, HCLS1, HECA, HINT1, HIPK3, HLA-A, HLA-F, HMGB2, HNRNPA2B1, HNRNPK, HRH2, HSP90AB1, HSP90B1, HSPA1A, HSPA5, HSPA8, HYCC2, IER2, IER3, IFI16, IFI6, IFITM2, IFITM3, IFRD1, IGSF6, IL17RA, IL1B, IL1R2, IL32, IL7R, IQGAP1, IQGAP2, IRAK3, IRS2, ISCU, ITGAX, ITGB2, IVNS1ABP, JAK1, JAK3, JUNB, KATNBL1, KCNJ15, KCNJ2, KDM6B, KLF2, KLF6, LAPTM5, LCP1, LDHB, LILRA5, LMNB1, LPIN2, LTB, LYSMD2, LYZ, MACROH2A1, MAP1LC3B, MAP4K4, MAPK14, MARCHF7, MBNL1, MCTP2, MEGF9, MGAM, MMP25, MNDA, MSL3, MXD1, MYL12A, MYLIP, NACA, NAMPT, NAP1L1, NCOA4, NDUFA1, NDUFB3, NEDD9, NFIL3, NFKBIA, NFKBIZ, NHERF1, NIN, NINJ1, NKG7, NOP10, NOTCH2, NPM1, NUCLEOLIN, OSBPL8, P2RY13, PAG1, PARP8, PCBP2, PCNX1, PELI1, PET100, PFN1, PHC2, PLEKHO1, PLXNC1, PMAIP1, PPIB, PPP1CB, PPP1R10, PPP1R2, PPP2R5A, PPP3CA, PREX1, PRKAR1A, PRKDC, PROK2, PRPF38B, PSMB8, PTAFR, PTEN, PTMA, PYGL, R3HDM4, RAC1, RACK1, RBM39, RBMS1, RCSD1, RESF1, RGS18, RIPOR2, RNASET2, RNF13, RNF141, RNF149, RP2, RPL10, RPL10A, RPL11, RPL12, RPL13, RPL13A, RPL14, RPL15, RPL18, RPL18A, RPL19, RPL21, RPL22, RPL23, RPL23A, RPL24, RPL26, RPL27, RPL27A, RPL28, RPL29, RPL3, RPL30, RPL31, RPL32, RPL34, RPL35, RPL35A, RPL36, RPL36AL, RPL37, RPL37A, RPL38, RPL4, RPL5, RPL6, RPL7, RPL7A, RPL8, RPL9, RPLP0, RPLP1, RPLP2, RPS11, RPS12, RPS13, RPS14, RPS15, RPS15A, RPS16, RPS18, RPS19, RPS2, RPS20, RPS21, RPS23, RPS24, RPS25, RPS27, RPS27A, RPS28, RPS29, RPS3, RPS3A, RPS4X, RPS5, RPS6, RPS6KA3, RPS7, RPS8, RPS9, RPSA, RTN3, S100A11, S100A12, S100A8, S100A9, S100P, SAMHD1, SAMSN1, SAT1, SDCBP, SEC62, SELL, SELPLG, SFT2D1, SGK1, SH3BGRL, SH3GLB1, SHOC2, SIRPA, SLA, SLC11A1, SLC25A3, SLC2A3, SLC40A1, SLC6A6, SLC8A1, SMAP2, SOS2, SP3, SPCS1, SRGN, SRPK1, SRPK2, SRRM2, SSH2, SSR4, ST8SIA4, STEAP4, STK17B, STXBP2, SULT1B1, TAGAP, TALDO1, TDP2, TGFB1, TIMP1, TKT, TLE5, TLN1, TLR2, TLR4, TLR6, TLR8, TMSB10, TMX4, TNFAIP3, TOB1, TPI1, TPT1, TRIB1, TRIM22, TRIR, TSC22D3, TUBA1A, TUBA4A, TXNIP, UBB, UBE2B, UBE2D1, UBE2D2, UBE2D3, USP10, UXT, VIM, VMP1, WDR26, WSB1, XPO6, XRN2, YBX1, YPEL5, YWHAZ, ZBED11, ZFAND5, ZFP36, ZNF281, ZNF652, ZYX

Column: mmc6.xlsx-mature_neutrophils-Unnamed_1
Genes (434): ABI1, ACSL1, ACSL4, ACTN1, ACTR2, ALOX5AP, ALPL, ANP32A, ANXA1, ANXA3, AP2S1, AQP9, ARF5, ARID4A, ARLN, ARPC2, ARRDC3, ASAH1, ATP2B1, ATP5F1E, ATP5MC2, ATP5MJ, ATP6AP2, BASP1, BCL2A1, BCL6, BID, BTF3, BTG2, C11orf58, C19orf53, C1orf162, C1orf56, CAB39, CALM3, CAPZA1, CARD16, CARD8, CCL5, CCNG2, CCNL1, CCR1, CD3D, CD3E, CD3G, CD52, CD53, CD55, CD93, CDA, CDC42, CDC42SE1, CEBPB, CEBPD, CELF2, CFD, CHIC2, CHURC1, CIRSR, CKAP4, CKLF, CLEC4E, CLIC1, COQ7, CORO1A, COX4I1, COX7C, COXFA4, CPEB4, CR1, CREB5, CREBBP, CSF2RB, CSGALNACT2, CST7, CTBS, CXCL1, CXCR4, CYLD, CYSLTR1, CYSTM1, DCP2, DDX24, DDX3X, DDX5, DOK3, DUSP1, DUSP6, DYNC1LI1, EEF1A1, EEF1B2, EEF1D, EIF2AK2, EIF3K, EIF4G2, ELF1, ELOVL5, EMB, ERGIC1, ETS2, EVI2A, EVI2B, FAM8A1, FBXL5, FCGR3A, FCGR3B, FCGRT, FKBP5, FLI1, FLOT2, FOLR3, FOSB, FOSL2, FOXP1, FPR2, FRAT2, FTL, FXYD5, G0S2, GABARAP, GAPDH, GBP2, GCA, GCC2, GIMAP7, GNAS, GNLY, GOLGA7, GPCPD1, GPX1, GPX4, H2AC6, HACD4, HBB, HCLS1, HECA, HINT1, HIPK3, HLA-A, HLA-F, HMGB2, HNRNPA2B1, HNRNPK, HRH2, HSP90AB1, HSP90B1, HSPA1A, HSPA5, HSPA8, HYCC2, IER2, IER3, IFI16, IFI6, IFITM2, IFITM3, IFRD1, IGSF6, IL17RA, IL1B, IL1R2, IL32, IL7R, IQGAP1, IQGAP2, IRAK3, IRS2, ISCU, ITGAX, ITGB2, IVNS1ABP, JAK1, JAK3, JUNB, KATNBL1, KCNJ15, KCNJ2, KDM6B, KLF2, KLF6, LAPTM5, LCP1, LDHB, LILRA5, LMNB1, LPIN2, LTB, LYSMD2, LYZ, MACROH2A1, MAP1LC3B, MAP4K4, MAPK14, MARCHF7, MBNL1, MCTP2, MEGF9, MGAM, MMP25, MNDA, MSL3, MT-ATP6, MT-CO1, MT-CO2, MT-CO3, MT-CYB, MT-ND1, MT-ND2, MT-ND3, MT-ND4, MT-ND5, MXD1, MYL12A, MYLIP, NACA, NAMPT, NAP1L1, NCOA4, NDUFA1, NDUFB3, NEDD9, NFIL3, NFKBIA, NFKBIZ, NHERF1, NIN, NINJ1, NKG7, NOP10, NOTCH2, NPM1, NUCLEOLIN, OSBPL8, P2RY13, PAG1, PARP8, PCBP2, PCNX1, PELI1, PET100, PFN1, PHC2, PLEKHO1, PLXNC1, PMAIP1, PPIB, PPP1CB, PPP1R10, PPP1R2, PPP2R5A, PPP3CA, PREX1, PRKAR1A, PRKDC, PROK2, PRPF38B, PSMB8, PTAFR, PTEN, PTMA, PYGL, R3HDM4, RAC1, RACK1, RBM39, RBMS1, RCSD1, RESF1, RGS18, RIPOR2, RNASET2, RNF13, RNF141, RNF149, RP2, RPL10, RPL10A, RPL11, RPL12, RPL13, RPL13A, RPL14, RPL15, RPL18, RPL18A, RPL19, RPL21, RPL22, RPL23, RPL23A, RPL24, RPL26, RPL27, RPL27A, RPL28, RPL29, RPL3, RPL30, RPL31, RPL32, RPL34, RPL35, RPL35A, RPL36, RPL36AL, RPL37, RPL37A, RPL38, RPL4, RPL5, RPL6, RPL7, RPL7A, RPL8, RPL9, RPLP0, RPLP1, RPLP2, RPS11, RPS12, RPS13, RPS14, RPS15, RPS15A, RPS16, RPS18, RPS19, RPS2, RPS20, RPS21, RPS23, RPS24, RPS25, RPS27, RPS27A, RPS28, RPS29, RPS3, RPS3A, RPS4X, RPS5, RPS6, RPS6KA3, RPS7, RPS8, RPS9, RPSA, RTN3, S100A11, S100A12, S100A8, S100A9, S100P, SAMHD1, SAMSN1, SAT1, SDCBP, SEC62, SELL, SELPLG, SFT2D1, SGK1, SH3BGRL, SH3GLB1, SHOC2, SIRPA, SLA, SLC11A1, SLC25A3, SLC2A3, SLC40A1, SLC6A6, SLC8A1, SMAP2, SOS2, SP3, SPCS1, SRGN, SRPK1, SRPK2, SRRM2, SSH2, SSR4, ST8SIA4, STEAP4, STK17B, STXBP2, SULT1B1, TAGAP, TALDO1, TDP2, TIMP1, TKT, TLE5, TLN1, TLR2, TLR4, TLR6, TLR8, TMSB10, TMX4, TNFAIP3, TOB1, TPI1, TPT1, TRIB1, TRIM22, TRIR, TSC22D3, TUBA1A, TUBA4A, TXNIP, UBB, UBE2B, UBE2D1, UBE2D2, UBE2D3, USP10, UXT, VIM, VMP1, WDR26, WSB1, XPO6, XRN2, YBX1, YPEL5, YWHAZ, ZBED11, ZFAND5, ZFP36, ZNF281, ZNF652, ZYX

Column: mmc6.xlsx-immature_neutrophils-Supplemental_Table_7_Differentially_expressed_genes_of_immature_neutrophils_between_GHP_and_HP
Genes (143): ABI1, ACTR2, ADSS2, ANKRD22, ANKRD28, ANXA4, ANXA5, AP2M1, ARLN, ASAH1, ATP2A3, ATP5ME, ATP6V1G1, BRK1, BTF3, BTG1, C11orf58, C1D, CAMP, CAPG, CCNL1, CCPG1, CD24, CD37, CDC42, CEBPD, CHMP1B, CITED2, CKAP4, CLIC1, COX7C, COXFA4, DAD1, DBNL, DCAF6, DEFA3, DHRS9, DUSP1, DUSP6, EIF2AK4, EIF3A, ELF2, ENSA, EVI2B, FAM8A1, FCER1G, FCN1, FMNL1, FOLR3, FOS, FTL, GDI2, GLRX, GOLT1B, HMGN2, HNRNPC, HNRNPU, IFT20, IKZF1, IL1R2, IL6R, IRF2, ITGB2, KBTBD7, KDM7A, KIF5B, KPNB1, LAMP1, LCP1, LENG8, LEPROT, LGALS3, MAP1LC3A, MAP2K3, MED13L, MTDH, MTIF3, MYL12A, NCOA3, NDUFB8, NFKBIA, NLRC4, NUP58, ORMDL1, ORMDL2, PIAS1, PIK3CG, PLEK, PNRC1, PPT1, PRKDC, PSMB3, PSMD7, PSTPIP1, PTPRC, RAB5A, RAB8B, RAC1, RANBP9, RBMS1, RBMX, RGS2, RIOK3, RPL10, RPL18A, RPL7, RPS19BP1, RPS2, RPS29, RPS3A, RPS4Y1, S100A6, SAMSN1, SAR1B, SFXN1, SHOC2, SIRPB1, SLCO4C1, SMAP2, SNAP29, SNX6, SSR1, STK17A, STK17B, STX8, SVIP, TAOK3, TES, TIA1, TMA7, TRA2B, TRAF3IP3, TRPS1, TSC22D3, TXNDC17, TXNIP, VEPH1, VSTM1, WDR20, YWHAH, ZFAND6, ZFP36L2, ZNF830

Column: mmc6.xlsx-immature_neutrophils-Unnamed_1
Genes (144): ABI1, ACTR2, ADSS2, ANKRD22, ANKRD28, ANXA4, ANXA5, AP2M1, ARLN, ASAH1, ATP2A3, ATP5ME, ATP6V1G1, BRK1, BTF3, BTG1, C11orf58, C1D, CAMP, CAPG, CCNL1, CCPG1, CD24, CD37, CDC42, CEBPD, CHMP1B, CITED2, CKAP4, CLIC1, COX7C, COXFA4, DAD1, DBNL, DCAF6, DEFA3, DHRS9, DUSP1, DUSP6, EIF2AK4, EIF3A, ELF2, ENSA, EVI2B, FAM8A1, FCER1G, FCN1, FMNL1, FOLR3, FOS, FTL, GDI2, GLRX, GOLT1B, HMGN2, HNRNPC, HNRNPU, IFT20, IKZF1, IL1R2, IL6R, IRF2, ITGB2, KBTBD7, KDM7A, KIF5B, KPNB1, LAMP1, LCP1, LENG8, LEPROT, LGALS3, MAP1LC3A, MAP2K3, MED13L, MT-CYB, MTDH, MTIF3, MYL12A, NCOA3, NDUFB8, NFKBIA, NLRC4, NUP58, ORMDL1, ORMDL2, PIAS1, PIK3CG, PLEK, PNRC1, PPT1, PRKDC, PSMB3, PSMD7, PSTPIP1, PTPRC, RAB5A, RAB8B, RAC1, RANBP9, RBMS1, RBMX, RGS2, RIOK3, RPL10, RPL18A, RPL7, RPS19BP1, RPS2, RPS29, RPS3A, RPS4Y1, S100A6, SAMSN1, SAR1B, SFXN1, SHOC2, SIRPB1, SLCO4C1, SMAP2, SNAP29, SNX6, SSR1, STK17A, STK17B, STX8, SVIP, TAOK3, TES, TIA1, TMA7, TRA2B, TRAF3IP3, TRPS1, TSC22D3, TXNDC17, TXNIP, VEPH1, VSTM1, WDR20, YWHAH, ZFAND6, ZFP36L2, ZNF830

Column: mmc6.xlsx-DCs-Supplemental_Table_7_Differentially_expressed_genes_of_DCs_between_GHP_and_HP
Genes (161): ADISSP, ALOX5AP, ANKRD11, ANKRD12, ANXA1, AREG, ARGLU1, ARL4C, ATP5F1E, ATP5ME, ATP5MK, BACH1, BAZ2B, BCL11B, CCND3, CCNL1, CD3D, CD3E, CD3G, CD84, CDC42SE1, CDK12, CEBPB, CEBPD, CLEC12A, CLEC2D, COX6C, COX7B, CPNE3, CRIP1, CSTA, CXCL8, CXCR4, DBI, DDIT4, DDX17, DOCK8, DUSP1, DUSP2, EGR1, ENHO, EREG, ETS1, ETS2, FABP5, FAM107B, FCER1A, FKBP5, FOS, FOSB, FOXP1, FTH1, FYB1, GABARAPL1, GCC2, GLUL, GNG5, GPR183, GYPC, GZMK, HBB, HERPUD1, HLA-A, HLA-C, HLA-DPA1, HLA-DQA1, HLA-DQA2, HLA-DQB1, HLA-DRB1, HLA-DRB5, IDO1, IER2, IFI6, IFITM2, IFITM3, IL1B, IL32, IL7R, ITGA4, JUN, JUNB, JUND, KLF6, KLF9, KLRB1, LCK, LGALS3, LTB, LUC7L3, MAP3K8, MBP, MCL1, MYCBP2, MYL12A, N4BP2L2, NAMPT, NDUFA1, NFKBIA, NFKBIZ, NIPBL, NKTR, NOP10, NR4A1, NR4A2, PACS1, PAIP2, PCSK7, PER1, PIK3R1, PLAUR, PMAIP1, PNISR, PNN, POLR2J3, POU2F2, PPIA, PPP1R15A, PRDX3, PRKCD, PRKX, PTGS2, PTMS, RGS1, RGS2, RHOB, RORA, RPL22L1, RPL37, RPL37A, RPL38, RPL39, RPS17, RPS27, RPS28, RPS29, RPS4Y1, RSRP1, SAT1, SEC61G, SETD2, SGK1, SLC25A5, SMDT1, SRGN, STK17B, SYNE2, TAMALIN, TCF7, TMA7, TNFAIP3, TOB1, TSC22D3, TTC14, TYMP, UBC, WDFY4, YBX3, ZEB2, ZFP36, ZFP36L2, ZNF207

Column: mmc6.xlsx-DCs-Unnamed_1
Genes (168): ADISSP, ALOX5AP, ANKRD11, ANKRD12, ANXA1, AREG, ARGLU1, ARL4C, ATP5F1E, ATP5ME, ATP5MK, BACH1, BAZ2B, BCL11B, CCND3, CCNL1, CD3D, CD3E, CD3G, CD84, CDC42SE1, CDK12, CEBPB, CEBPD, CLEC12A, CLEC2D, COX6C, COX7B, CPNE3, CRIP1, CSTA, CXCL8, CXCR4, DBI, DDIT4, DDX17, DOCK8, DUSP1, DUSP2, EGR1, ENHO, EREG, ETS1, ETS2, FABP5, FAM107B, FCER1A, FKBP5, FOS, FOSB, FOXP1, FTH1, FYB1, GABARAPL1, GCC2, GLUL, GNG5, GPR183, GYPC, GZMK, HBB, HERPUD1, HLA-A, HLA-C, HLA-DPA1, HLA-DQA1, HLA-DQA2, HLA-DQB1, HLA-DRB1, HLA-DRB5, IDO1, IER2, IFI6, IFITM2, IFITM3, IL1B, IL32, IL7R, ITGA4, JUN, JUNB, JUND, KLF6, KLF9, KLRB1, LCK, LGALS3, LTB, LUC7L3, MAP3K8, MBP, MCL1, MT-ATP6, MT-CO1, MT-CO3, MT-CYB, MT-ND1, MT-ND2, MT-ND4, MT-ND5, MYCBP2, MYL12A, N4BP2L2, NAMPT, NCOR2, NDUFA1, NFKBIA, NFKBIZ, NIPBL, NKTR, NOP10, NR4A1, NR4A2, PACS1, PAIP2, PCSK7, PIK3R1, PLAUR, PMAIP1, PNISR, PNN, POU2F2, PPIA, PPP1R15A, PRDX3, PRKCD, PRKX, PTGS2, PTMS, RGS1, RGS2, RHOB, RORA, RPL22L1, RPL37, RPL37A, RPL38, RPL39, RPS17, RPS27, RPS28, RPS29, RPS4Y1, RSRP1, SAT1, SEC61G, SETD2, SGK1, SLC25A5, SMDT1, SRGN, STK17B, SYNE2, TAMALIN, TCF7, TMA7, TNFAIP3, TOB1, TSC22D3, TTC14, TYMP, UBC, WDFY4, YBX3, ZEB2, ZFP36, ZFP36L2, ZNF207

Column: mmc6.xlsx-pDCs-Supplemental_Table_7_Differentially_expressed_genes_of_pDCs_between_GHP_and_HP
Genes (130): ACTB, ACTG1, ADISSP, ALG5, ANKRD10, ANKRD11, ANKRD36, ANXA2, AREG, ARL4C, ARPC3, ATP2A3, ATXN7L3B, BRAF, CASP3, CCND3, CD69, CGGBP1, CLK1, CPA3, CTSW, CUX2, CXCR3, CXCR4, DAB2, DCK, DDIT4, DDX17, DST, DUSP1, ERAP2, FCGRT, FOS, FOSB, FOXP1, FXR1, GLS, GLUL, GNB2, GNG5, GNPTAB, GPR183, HBB, HLA-A, HLA-DQA1, HLA-DQA2, HLA-DQB1, HLA-DRB5, HLA-F, HMGN2, HNRNPU, HPGD, ICE2, INTS6, IRF4, IRF8, JUN, JUNB, KLF6, LMO4, LYPLA1, MCL1, MPLKIP, MRPL55, MRPS15, MYCBP2, MYDGF, MYL12A, N4BP2L2, NCOA7, NDUFA5, NDUFS5, NFKBIA, NKTR, PCDH9, PCSK7, PDIA3, PDIA4, PHACTR1, PLEK, PLIN3, POLK, POLR2J3, PPDPF, PPP1R14A, PPP1R15A, PRKCD, PRMT2, PSMD9, RAB4A, RASD1, REEP5, RGCC, RGS1, RGS18, RGS2, RHOA, RHOQ, RNH1, RPS25, RPS4Y1, S100A10, S100A6, S100A9, SAT1, SEC61G, SELENOF, SEM1, SETBP1, SMARCA5, SPEN, SPN, SRRM2, SRSF9, ST3GAL4, STXBP2, SYNGR1, TAMALIN, TMA7, TMEM258, TOB1, TRIM44, TSC22D3, UBB, UBC, ZBTB20, ZCCHC17, ZFP36, ZFP36L2, ZNF280D

Column: mmc6.xlsx-pDCs-Unnamed_1
Genes (136): ACTB, ACTG1, ADISSP, ALG5, ANKRD10, ANKRD11, ANKRD36, ANXA2, AREG, ARL4C, ARPC3, ATP2A3, ATXN7L3B, BRAF, CASP3, CCND3, CD69, CGGBP1, CLK1, CPA3, CTSW, CUX2, CXCR3, CXCR4, DAB2, DCK, DDIT4, DDX17, DST, DUSP1, ERAP2, FCGRT, FOS, FOSB, FOXP1, FXR1, GLS, GLUL, GNB2, GNG5, GNPTAB, GPR183, HBB, HLA-A, HLA-DQA1, HLA-DQA2, HLA-DQB1, HLA-DRB5, HLA-F, HMGN2, HNRNPU, HPGD, ICE2, INTS6, IRF4, IRF8, JUN, JUNB, KLF6, LMO4, LYPLA1, MCL1, MPLKIP, MRPL55, MRPS15, MT-ATP6, MT-CYB, MT-ND1, MT-ND2, MT-ND4, MT-ND5, MYCBP2, MYDGF, MYL12A, N4BP2L2, NCOA7, NDUFA5, NDUFS5, NFKBIA, NKTR, PCDH9, PCSK7, PDIA3, PDIA4, PHACTR1, PLEK, PLIN3, POLK, PPDPF, PPP1R14A, PPP1R15A, PRKCD, PRMT2, PSMD9, RAB4A, RASD1, REEP5, RGCC, RGS1, RGS18, RGS2, RHOA, RHOQ, RNH1, RPS25, RPS4Y1, S100A10, S100A6, S100A9, SAT1, SEC61G, SELENOF, SEM1, SETBP1, SMARCA5, SOD2, SPEN, SPN, SRRM2, SRSF9, ST3GAL4, STXBP2, SYNGR1, TAMALIN, TMA7, TMEM258, TOB1, TRIM44, TSC22D3, UBB, UBC, ZBTB20, ZCCHC17, ZFP36, ZFP36L2, ZNF280D

Column: mmc6.xlsx-M9-Supplemental_Table_7_Differentially_expressed_genes_of_M9_cluster_19_between_GHP_and_HP
Genes (82): ADISSP, ANKRD12, ATP5F1C, ATP5F1E, CCL3, CCL3L3, CCR1, CD36, CDC42EP3, CEBPD, COX6B1, COX6C, COX7B, CTSS, CX3CR1, CXCL8, CXCR4, CYBB, DDIT4, DOCK8, DUSP1, DUSP6, EMC6, FKBP5, FOLR3, FOS, FOSB, G0S2, GABARAPL2, GLMP, HBA1, HBA2, HBB, HLA-A, HLA-DQA1, HLA-DQB1, HMGB2, IER2, IER3, IFITM2, IL1R2, IL32, IRS2, JUN, JUNB, KLF6, LGALS1, MED13L, MXD1, MYL12A, NDUFA3, NFKBIA, NFKBIZ, NOP10, PER1, PHC2, POLR2J3, POU2F2, PPP1R15A, PROK2, RETN, RHOB, RNF144B, RPL36A, RPS4Y1, SAP30, SAT1, SEC61G, SMG5, SULF2, THBS1, TMA7, TNFAIP3, TSC22D3, TXNIP, UBC, UQCR10, VIM, VSIG4, ZBTB7A, ZFP36, ZFP36L2

Column: mmc6.xlsx-M9-Unnamed_1
Genes (88): ADISSP, ANKRD12, ATP5F1C, ATP5F1E, CCL3, CCL3L1, CCR1, CD36, CDC42EP3, CEBPD, COX6B1, COX6C, COX7B, CTSS, CX3CR1, CXCL8, CXCR4, CYBB, DDIT4, DOCK8, DUSP1, DUSP6, EMC6, FKBP5, FOLR3, FOS, FOSB, G0S2, GABARAPL2, GLMP, HBA1, HBA2, HBB, HLA-A, HLA-DQA1, HLA-DQB1, HMGB2, IER2, IER3, IFITM2, IL1R2, IL32, IRS2, JUN, JUNB, KLF6, LGALS1, MED13L, MT-ATP6, MT-CO3, MT-CYB, MT-ND1, MT-ND2, MT-ND4, MT-ND5, MXD1, MYL12A, NCOR2, NDUFA3, NFKBIA, NFKBIZ, NOP10, PHC2, POU2F2, PPP1R15A, PROK2, RETN, RHOB, RNF144B, RPL36A, RPS4Y1, SAP30, SAT1, SEC61G, SMG5, SULF2, THBS1, TMA7, TNFAIP3, TSC22D3, TXNIP, UBC, UQCR10, VIM, VSIG4, ZBTB7A, ZFP36, ZFP36L2
